Paper: PMC12223245
Source: Rummagene, which extracts columns of genes from supplementary tables. Genes are given as human symbols even where the study used another organism, and not in the table's order.

Column: 41389_2025_566_MOESM1_ESM.docx-0-Antibody
Genes (9): BAK1, EIF2AK3, DDIT3, LDAH, DGAT1, CPT1A, ERN1, GAPDH, PNPLA2
